Paper: PMC5437915
Source: Rummagene, which extracts columns of genes from supplementary tables. Genes are given as human symbols even where the study used another organism, and not in the table's order.

Column: ejhg20179x3.xlsx-Supplemental_Table_1-Supplemental_Table_1_Genes_present_in_the_different_versions_of_the_vision_gene_panel
Caption: Click here for additional data file
Genes (292): ABCA4, ABCB6, ABCC6, ABHD12, ACBD5, ADAM9, ADAMTS18, ADGRA3, ADGRV1, AGK, AHI1, AIPL1, ALMS1, ARL13B, ARL2BP, ARL6, ASPH, BBS1, BBS10, BBS12, BBS2, BBS4, BBS5, BBS7, BBS9, BCOR, BEST1, BFSP1, BFSP2, BMP4, C1QTNF5, CA4, CABP4, CACNA1F, CACNA2D4, CAPN5, CC2D2A, CDH23, CDH3, CDHR1, CEP164, CEP250, CEP290, CEP41, CERKL, CFH, CHM, CHMP4B, CIB2, CLN3, CLN5, CLN6, CLN8, CLRN1, CNGA1, CNGA3, CNGB1, CNGB3, CNNM4, COA8, COL11A1, COL11A2, COL2A1, COL9A1, COL9A2, CRB1, CRX, CRYAA, CRYAB, CRYBA1, CRYBA4, CRYBB1, CRYBB2, CRYBB3, CRYGB, CRYGC, CRYGD, CRYGS, CSPP1, CTDP1, CTSD, CYP4V2, DHDDS, DHX38, DTHD1, EFEMP1, EIF4G1, ELOVL4, EMC1, EPG5, EPHA2, EYA1, EYS, FA2H, FAM161A, FLVCR1, FOXE3, FSCN2, FTL, FYCO1, FZD4, GALK1, GALT, GCNT2, GDF3, GDF6, GFER, GJA1, GJA3, GJA8, GLIS2, GNAT1, GNAT2, GNPTG, GPR179, GRK1, GRM6, GRN, GUCA1A, GUCA1B, GUCY2D, HARS1, HCCS, HMCN1, HMX1, HSF4, IDH3B, IFT140, IFT172, IFT27, IMPDH1, IMPG2, INPP5E, INVS, IQCB1, JAG1, JAM3, KCNJ13, KCNV2, KIAA1549, KIF11, KIF7, KIZ, KLHL7, LAMA1, LCA5, LIM2, LRAT, LRIT3, LRP5, LZTFL1, MAB21L2, MAF, MAK, MERTK, MFN2, MFRP, MFSD8, MIP, MKKS, MKS1, MTTP, MVK, MYO7A, NAA10, NDP, NEK2, NEK8, NHS, NMNAT1, NPHP1, NPHP3, NPHP4, NR2E3, NR2F1, NRL, NYX, OAT, OFD1, OPA1, OPA3, OPN1LW, OPN1MW, OPN1SW, OTX2, PANK2, PAX2, PAX6, PCDH15, PCYT1A, PDE6A, PDE6B, PDE6C, PDE6D, PDE6G, PDE6H, PDZD7, PET100, PEX1, PEX2, PEX7, PHYH, PITPNM3, PITX3, PLA2G5, POC1B, PPT1, PRCD, PROM1, PRPF3, PRPF31, PRPF4, PRPF6, PRPF8, PRPH2, PRSS56, RAB28, RARB, RAX2, RBP3, RBP4, RD3, RDH12, RDH5, RGR, RGS9, RGS9BP, RHO, RIMS1, RLBP1, ROM1, RP1, RP1L1, RP2, RP9, RPE65, RPGR, RPGRIP1, RPGRIP1L, RS1, SAG, SDCCAG8, SEMA4A, SHH, SIX6, SLC24A1, SLC33A1, SLC7A14, SNRNP200, SOX2, SPATA7, STRA6, TCTN1, TCTN3, TDRD7, TEAD1, TENM3, TIMM8A, TIMP3, TMEM126A, TMEM138, TMEM231, TMEM237, TMEM67, TOPORS, TPP1, TREX1, TRIM32, TRPM1, TSPAN12, TTC8, TTLL5, TTPA, TUB, TULP1, UNC119, USH1C, USH1G, USH2A, VAX1, VCAN, VIM, VSX2, WDPCP, WDR19, WFS1, WHRN, YAP1, ZNF408, ZNF423, ZNF513, ZNF644

Column: ejhg20179a.nxml--Unnamed_2
Caption: variant in a gene that is associated with an autosomal recessive inherited eye disorder (**Table 2**)  Cases with a single heterozygous (likely) causative variant in a gene causing recessive diseaseGeneABCA4ALMS1USH2ABBS1BBS5C2ORF71CNGB1CEP290 RPE65CEP290CNGA3CDHR1EYSKCNV2LEPREL1MAKMFRPMKS1NMNAT1NR2E3OCA2PDE6BRLBP1RP1RP1L1USH1GCDH23
Genes (7): BBS5, BEST1, CRB1, SNRNP200, TEAD1, TFAP2A, ZNF644

Column: ejhg20179a.nxml--Detected_variant_s
Genes (24): ABCA4, ALMS1, BBS1, BBS5, CDH23, CDHR1, CEP290, CNGA3, CNGB1, EYS, KCNV2, MAK, MFRP, MKS1, NMNAT1, NR2E3, OCA2, P3H2, PDE6B, RLBP1, RP1, RP1L1, USH1G, USH2A

Column: ejhg20179x6.xlsx-Supplemental_table_4-Unnamed_5
Caption: Click here for additional data file
Genes (60): ABCA4, ABHD12, ACBD5, ADGRV1, AHI1, BBS1, BBS12, BBS5, BEST1, CABP4, CACNA1F, CDH23, CDH3, CEP290, CEP83, CERKL, CLN3, CLRN1, CNGA3, CNGB1, CNGB3, CRB1, CRX, CRYBA1, CRYBB2, EYA1, EYS, FAM161A, GDF6, GUCY2D, IMPDH1, IMPG2, IQCB1, KIF21A, MFRP, MFSD8, NR2E3, NRL, OPA1, PANK2, PAX6, PDE6B, POC1B, PRCD, PROM1, PRPF31, PRPH2, RDH12, RHO, RP1, RP2, RPE65, RPGR, RPGRIP1, SLC24A1, SPATA7, TOPORS, TTLL5, USH2A, VSX2

Column: ejhg20179x4.xlsx-Supplemental_Table_2-Unnamed_10
Caption: Click here for additional data file
Genes (58): ABCA4, ABHD12, ACBD5, ADGRV1, AHI1, BBS1, BBS12, BBS5, BEST1, CABP4, CACNA1F, CDH23, CDH3, CEP290, CEP83, CERKL, CLN3, CLRN1, CNGA3, CNGB1, CNGB3, CRB1, CRX, CRYBA1, EYA1, EYS, FAM161A, GUCY2D, IMPDH1, IMPG2, IQCB1, KIF21A, MFRP, MFSD8, NR2E3, NRL, OPA1, PANK2, PAX6, PDE6B, POC1B, PRCD, PROM1, PRPF31, PRPH2, RDH12, RHO, RP1, RP2, RPE65, RPGR, RPGRIP1, SLC24A1, SPATA7, TOPORS, TTLL5, USH2A, VSX2
